Paper: PMC5354650
Source: Rummagene, which extracts columns of genes from supplementary tables. Genes are given as human symbols even where the study used another organism, and not in the table's order.

Column: oncotarget-08-10171-s002.xlsx-subtype_common_hub_sub-network-Unnamed_1
Caption: 4.10e-03, tube morphogenesis (FDR = 4.37e-03) and some breast cancer associated processes (Table 2, **Supplementary Table 4**)
Genes (24): PODN IRAG1 EBF1 TNS1 FAT4 TBX18 FSTL1 LHFPL6 PDGFRA ZEB1 ZEB2 GAS7 CCDC80 TGFBR2 DKK3 ADGRA2 ERG DZIP1 CNRIP1 MSRB3 TCF4 RECK RASGRF2 RBMS3
